Paper: PMC5341785
Source: Rummagene, which extracts columns of genes from supplementary tables. Genes are given as human symbols even where the study used another organism, and not in the table's order.

Column: main.nxml--Gene
Caption: **Table 3**  Successfully validated somatic mutations in decreasing order of allelic fractionCD1CTRAF2CD46RBM6A2ML1aIKZF3BTKPTPMT1CD56/NCAM1ITGA2aRPA1KIR3DL2RORAPSG1aHMMRC6aCLIP2MBL2aCD180STAT3INSRaITGB3TLR7aMAPK10aATMCFH
Genes (25): ITGA2, MBL2, RORA, STAT3, CLIP2, HMMR, INSR, CD46, ITGB3, CD180, A2ML1, MAPK10, TLR7, ATM, RPA1, TRAF2, IKZF3, KIR3DL2, RBM6, BTK, PTPMT1, C6, PSG1, CD1C, CFH
